Paper: PMC12770466
Source: Rummagene, which extracts columns of genes from supplementary tables. Genes are given as human symbols even where the study used another organism, and not in the table's order.

Column: 41598_2025_29051_MOESM1_ESM.docx-2-Atoms
Genes (6): C12orf57, C4A, C5, C6, C7, C9
